Paper: PMC2667122
Gene lists read by software from the paper's tables and supplementary files (Rummagene). Names were converted to human gene symbols, whatever the organism studied; row order is not kept.

Column: v1.xml-Table_2-Gene
Genes (17): BRIP1 CCNA1 CDH15 DGKG DHRS2 DKK2 DMP1 FOXJ1 IGF2 MYH7 PDE6B RET RIPOR2 ROM1 RSPO3 SPP1 WNT4
